Paper: PMC8194404
Source: Rummagene, which extracts columns of genes from supplementary tables. Genes are given as human symbols even where the study used another organism, and not in the table's order.

Column: fendo-12-671361.nxml--Unnamed_0
Caption: treatment onset. NGS panels, especially set up with known SGA-related genes (example shown in **Table 1**)  Some genes responsible for pre-natal short stature and included in a genetic screening panelNINMRE11STATSBSMC3PCNTNPR2
Genes (5): ANAPC1, ATRIP, GNAS, HDAC8, LIG4

Column: fendo-12-671361.nxml--Genes_associated_with_SGA_phenotype
Genes (6): FGFR3, NF1, ORC1, SHOX, TRIM37, XRCC4

Column: fendo-12-671361.nxml--Diseases_associated_with_these_genes_abnormalities
Genes (7): ATR, CUL7, FANCA, IGF2, IGFALS, ORC4, PTPN11

Column: fendo-12-671361.nxml--Unnamed_3
Genes (7): BRCA1, IGF1, IGF1R, OBSL1, ORC6, RBBP8, SOS1

Column: fendo-12-671361.nxml--Unnamed_4
Genes (7): CCDC8, CDT1, CPAP, NBN, PIK3R1, RAF1, STAT3

Column: fendo-12-671361.nxml--Unnamed_5
Genes (6): ACAN, CDC6, CEP152, IL2RG, NIPBL, RECQL4

Column: fendo-12-671361.nxml--Unnamed_6
Genes (5): ATM, CEP63, GHR, IHH, SMC1A

Column: fendo-12-671361.nxml--Unnamed_7
Genes (5): MRE11, NIN, NPR2, PCNT, SMC3
